Paper: PMC11257850
Source: Rummagene, which extracts columns of genes from supplementary tables. Genes are given as human symbols even where the study used another organism, and not in the table's order.

Column: Table_1.docx-0-Gene
Genes (7): BMP3, BNC1, HOXA9, NPTX2, RPRM, TWIST1, WT1
